Gene lists read by software from the paper's tables and supplementary files (Rummagene). Names were converted to human gene symbols, whatever the organism studied; row order is not kept.

Genes (30): ABL1, ACAN, AKT2, BECN1, CBFA2T3, CSF1, ENG, FGF6, FGF7, GH1, GRB2, IDE, IGF1, IHH, IL1B, IRS1, KRAS, LARP1, MMP9, NOG, PRKD1, PTPN11, RBM24, ROCK1, SDC1, SOCS2, VDR, VEGFA, WNT4, WT1
Column: jcav12p4729.nxml--Genes
Caption: Furthermore, the interactions among **1**  Potential target genes that mediate the regulation of RBM15 and FTO to the progression of endometrial cancerRBM24CBFA2T3LARP1IGF1VEGFAIRS1GRB2PTPN11PRKD1GH1ACANNOGAKT2WT1ABL1SDC1MMP9SOCS2CSF1ENGVDRROCK1BECN1FGF6FGF7IDEIHHIL1BKRASWNT4

Paper: PMC8210566
